Paper: PMC2667795
Source: Rummagene, which extracts columns of genes from supplementary tables. Genes are given as human symbols even where the study used another organism, and not in the table's order.

Column: v1.xml-TABLE_I-Gene; v1.xml-TABLE_III-Gene
Genes (7): BRCA2, CASP8, TGFB1, SRD5A2, CDKN2A, AURKA, RB1
